Paper: PMC3714010
Source: Rummagene, which extracts columns of genes from supplementary tables. Genes are given as human symbols even where the study used another organism, and not in the table's order.

Column: v1.xml-Table_2-Nearest_gene
Genes (12): NT5C2, STT3A, TENM4, HLA-C, SYNE1, CACNA1C, TCF4, MMP16, CSMD1, CCDC68, ANK3, CNNM2
